Source: Rummagene, which extracts columns of genes from supplementary tables. Genes are given as human symbols even where the study used another organism, and not in the table's order.

Genes (8): COPA, KIT, LYST, MITF, MLPH, RAB38, TYR, TYRP1
Column: animals-13-01497.nxml--Gene
Caption: black phenotype resulted in 35 mutations and more than 100 forms from their combination (**Table 6**)  Major coat color phenotypes and associated genes in minkMITFTYRMLPHLYSTTYRP1RAB38KITCOPA

Paper: PMC10177056
